Gene lists read by software from the paper's tables and supplementary files (Rummagene). Names were converted to human gene symbols, whatever the organism studied; row order is not kept.

Genes (579): LONP2, SLA2, KRCC1, BFSP2, FGF8, NFATC2, ESCO2, NEXN, BBS4, SMARCD1, DDX3X, GTF2A1, IFI6, TBC1D8, HSPD1, SLC25A11, BAIAP2, AIP, EPHA4, SLAMF1, RUNX3, MARK4, OCSTAMP, SLC25A32, VRK1, SPOCK1, ITGA2, TTLL8, TRAF6, SPG11, NDUFS1, ABI2, HUS1, PRKD2, BMP1, PHF20, MRE11, GCDH, TNR, SLC2A8, ABCF2, NECTIN2, PPBP, IPO4, TARDBP, KCNG4, PLD2, NRIP1, USF1, PRKACG, WDR35, LY86, CALM3, MGST1, CAV2, H3C1, UBE2V2, UQCRB, ACTN1, WNT2, NSD2, TOMM70, MFN2, TBC1D10C, HACD2, SMCHD1, SUN1, CHRM1, ATP8A2, PSMA6, PKD2, PNPLA6, CEBPA, RANGAP1, EPHA6, PRDX1, DEFB4A, PDPK1, SNX20, IRF8, ZYX, CPXM2, YME1L1, CCL14, NR1H3, ITCH, CD44, NR2E1, OSM, ARAP1, APC, KAT2A, ITGA4, PTPA, PLAT, ZBTB16, ANG, NSUN3, EGLN3, PSMC1, PTPRN, OSBPL11, MRPS34, NTN3, ANXA1, SLC22A24, USP51, CD6, H3C10, ZNF3, OR2W1, CDKN1B, IL1B, PTAFR, CR1, GOLIM4, ADCY2, UCK2, CHEK2, ODF2, SUV39H2, NUBP1, HTATSF1, RET, UBE3B, FGR, SIX3, TNFRSF1A, ATP6V1G1, VCAM1, IL26, OVOL2, TIAM1, SLC30A2, MEPCE, PDE9A, TRPV6, GLIPR2, CD2, HERPUD1, NCOA6, KCTD11, ERBIN, MID2, ADAMTS7, ABAT, RHOQ, HTRA2, FGF12, MAPRE3, CEP120, TNF, SLC1A4, VTN, HSPA1L, RRN3, GNAS, ILK, EIF1B, DPAGT1, ANP32B, CHID1, CNIH2, VPS8, LRP2, PPM1J, GPSM3, VIRMA, TRPV4, PON1, SLC15A2, TCF7, BAAT, MLH1, SRFBP1, QPRT, NDE1, ELAPOR1, MCCC1, EFNA4, UPRT, FZD5, CNTN2, BRCC3, OR10G2, CNR1, EGR3, SUZ12, KCNK6, RPL27A, SACK1G, H6PD, XRCC4, MID1, OR4Q3, RPL32, RASGRP1, SH3PXD2B, SAR1B, IFT56, CEP112, ADK, ZNF384, C5, KCNK10, OPRM1, PPARD, SPTBN5, H2AB3, TRPM2, HSD17B7, NRXN1, CXCR4, CAPN9, SIX4, TMEM63C, SUPT5H, EEF2K, KLF3, FBXL7, CHMP4B, AIDA, SPTB, RORA, PSMA3, ATXN3, PBX1, LTA, MGRN1, CRTC1, PACSIN1, ACSL5, AQP1, P2RX6, EGR2, SLC1A3, CALM1, HARS2, ERCC6, MYBPC3, MTSS1, MED4, GRM7, MYH6, UMODL1, PTTG1IP, ANO6, PSMB7, TXN, OR51E2, EFNB3, NUP188, CAMK2A, SHROOM4, OR2A2, GALNT2, TNFAIP3, CLU, JAM3, CAD, RAB3A, CEP164, BAK1, GPS2, SPARCL1, NKX3-1, MIS18BP1, TRIM71, SCFD2, STOML2, ENPP2, TNFRSF4, E2F1, AQP2, IL2RA, RDH13, ZDHHC23, TBL1XR1, PTH, DAB2IP, XPO6, TAMM41, ATP6V0C, ZNF91, F2RL1, B3GAT3, GOLGA5, DENND2B, PRDM16, CDK12, CCN2, PIK3R5, UBE2W, SLC4A7, HGS, CCNA2, DHX16, NKX3-2, SLC29A3, SNAP23, FCN1, A2M, CD79A, MAPT, WNT1, MUC1, LDLR, MBD3, VAV2, NCK1, TRPV1, KCNK7, GBX2, ZMIZ1, RPL35A, GABRG2, ACVR1C, KNCN, MAPK3, BMP7, YWHAB, SOX4, SNCA, GGTLC3, FOXC1, PMVK, AMOTL1, MTPN, IKBKE, LHX8, UBQLN2, DYNLL2, PUM1, TNNI2, PTK2B, TBX3, CASP3, PLA2G2A, NTRK2, PCDHB11, AHNAK, CDH2, INTS5, HAS2, C4B, PRKAA2, ABL1, ELK3, CDC23, ATR, CKS1B, RPL14, DNAJC10, GDF2, ABCA7, ZBTB17, KDM2B, OR2L3, PPP1R17, RELA, RGS3, COL12A1, TERF1, NFKBIB, HTR7, ACSM2A, FRAT2, OPN1LW, PAM, VPS9D1, KPNA6, PRKN, PRDM6, DLG5, INPP5K, PKN1, EIF4A3, AUNIP, ATG5, CTSZ, ITGA2B, CLCN5, KCNE2, ACTN2, CCL11, LYN, WASHC2C, PATL2, NR2C2, GK2, MSX2, RBPJ, FGD2, SALL1, MDM2, WNT16, PDZD7, RAB7B, PSMB6, GRIN2D, CD4, ALKBH4, SGK1, NPY5R, LILRB2, LDLRAP1, NDRG1, CENPE, MED17, BIN1, CHRNA4, HDAC7, KRT8, ATP1A3, CDKL5, ACVR2B, NPC1, RAD51, RFX4, FCGR2A, KCNIP3, POMC, PRDX5, C2CD4B, GJA5, NPHS1, GRIK2, CARD11, SLC22A4, SLC11A2, PLK5, ISL1, HRH4, CYB5R1, AASS, ATP1A1, MRPS11, PIK3R6, GRHL2, NOM1, KRTAP10-5, SLC34A1, ANKRD1, TXNDC9, TLR7, TMPRSS6, DNAH8, HLA-DMA, PATJ, SPTBN1, NEFH, BLZF1, SCX, RAB9A, CCL17, PCSK2, VAX1, RPL26, FGFR4, IL7R, BHLHE40, SPANXB1, KRT16, KATNB1, WFIKKN1, PSMD11, CCL4, IRF6, PTPRU, SULT2B1, SMAD3, PPP2R5A, KIF18A, BCO1, USP17L4, DYRK1A, ZP3, RAB18, DVL3, LPAR1, SS18L1, SLC7A2, SEMA6C, CD3E, MTMR7, CDK4, MCM2, CDC16, PPARA, STS, HMX2, RPS3, JPH4, CEBPG, IFNA4, PIK3R4, LAMA5, PSEN1, CDCA8, ASPH, HRAS, DUOXA1, FUT5, FGF23, LRRC4, BMP4, TSC1, PHKG2, SCARA5, MAP3K5, BCL2L11, SLC5A7, DCTN5, EP300, DBF4B, NLGN3, TSPAN8, TOMM22, BCAS3, IL36B, IFI16, FLNA, PRLR, ATG9A, ZFPM2, SLC12A7, DCP1B, AR, ANGPT4, GRIA4, CYP7B1, EDN1, ESRP1, STAT5B, PDHB, WNT6, TAF7, ID1, PDE7A, NCAM1, EYA1, PAWR, FKBP1B, CD27, ARFGEF3, CDC37L1, PLOD3, AP3S2, SELENOS, AMY1A, DAP, PODN, ANAPC10, PIK3CB, KRT78, OPA1, BET1, SLC17A6, TP53, RRP36, RNF126, UPK1B, OXA1L, H4C1, CACNB4, GFOD2, CITED2, ATM, RAD54L2, ITGA6, MYB, CD38, OR5AC2, NOBOX, OR3A1, GRK4, CPQ, IL3, HCN4
Column: pone.0200003.s006.txt--Unnamed_276

Genes (574): KCNT2, BPIFB1, OR10H2, SORL1, ACOT4, CABP1, NT5E, ABHD6, CTNNBIP1, WNT11, SLC39A1, PQBP1, HSD17B10, PGAM1, LGALS9, ICAM1, DCLRE1C, CD2, AXL, PROS1, RARG, NELL1, ITPKB, VWC2L, ABCB4, ISG15, ABLIM1, PJA1, PKD2L1, PIWIL4, AP1M2, TMEM165, SLC17A2, CDC26, PIK3CD, NPRL2, CEP120, LCE1F, DAP, WAS, PPP2R5E, DSEL, CACNA2D2, FBXL5, USP13, S1PR1, LIF, RBSN, SULF1, LTBP2, MAPK8IP3, SEC23IP, PLXNB2, CALHM3, RIPK2, HPCA, FKBP1B, LPP, SLBP, B2M, PRKAG2, SNX6, PDX1, PLS1, SPAG5, PLK1, PHF23, STEAP2, RNF111, SPEF2, AREG, COX6A1, UMODL1, SOX2, ATOH1, KRTAP4-6, KCNJ4, UBA52, MIGA2, GPNMB, TGFB2, MLST8, ZNF418, RNF222, PTN, MAP2K5, UBE2K, DRAXIN, PELI1, CKS2, CCT8, MYO9B, ALOX15B, LGR4, ARAP3, CHMP2B, ATXN7, FZD1, TAMM41, PTGDR, SMG6, PAFAH1B3, IGFBPL1, LRRTM2, PCSK5, PKD2, IL36B, GLMN, TNFSF11, HHEX, CDC42, PLXNC1, SBF1, EPO, DIMT1, FOXA1, RARA, HOXA5, POFUT1, RBBP6, STRAP, CLDN3, MRPS33, SDCBP, TIGIT, CTR9, MINK1, NCAPH2, SCGB1A1, KLF9, MAN2B1, GRHPR, BCL6, PARL, FGF8, SETD1B, FSCN2, GCK, ZNHIT6, MYBL2, KCNIP3, OR6X1, PSMD12, RPL29, TPR, TNFSF12, SAMD8, COX7A2, GGTA1, FN1, C1orf210, CNIH3, EPHA7, PTPN11, ZNF419, LSP1, TYK2, COG1, ATP8A2, CTSB, HNRNPM, MIS12, ATXN1L, CDK5RAP2, MAML2, SLC6A18, IPMK, SUFU, ADAMTS13, PROX1, RPS4X, MAP2K7, LIPC, KIF23, UNC80, WNK1, TMPRSS11B, THOC2, CXCL5, PRKCD, TMLHE, FOS, VTN, BANK1, ANO8, TYRO3, GUCY2C, C5AR1, PDGFA, NUDT13, ENC1, LBP, TERT, LPA, UCHL1, NPPA, ARL8B, MRPL27, SMC1A, ACSM1, ABCG2, PRDX5, DDRGK1, SEMA5B, CALCR, RAB5A, UQCRHL, PIK3CA, SNW1, ITPKA, FANCF, PNLIP, LGI3, KCNQ5, CDC6, ENPEP, B4GALT1, KIF1C, RC3H1, KCNQ1, KCNA5, TCF7, CASP8AP2, MARCO, PUM2, CXCL6, SFN, IKBKG, PAH, NEK5, CTNND1, SPATA13, RIC8A, IL4R, MMP19, C4B, CBARP, RAB11B, MPC2, NTRK3, TPX2, PEX3, CD28, UHRF1, MRPS23, CD86, SLC22A4, GNB4, ASCL1, ANGPTL8, LAG3, IMMT, UTS2, MLH1, ARHGAP32, KNG1, QRICH1, SRSF5, AGR2, NDUFA7, TAS2R42, PTK2, SLC35F6, URI1, P2RX4, AMFR, TSG101, SHH, FBXW11, LIN28A, TAF8, SFRP2, FBXL20, MAPK1, NRXN2, PRNP, EPAS1, CDY2B, MUC19, EVX1, USP6NL, POLR3E, MYH6, ELL3, FLOT1, DACT3, ROBO1, FGA, SNX9, TBX6, TF, MT3, PPP1R9B, STOM, DLL1, SH2D5, OTOGL, PITX3, PPARG, F2, PINX1, PSPC1, GRIN2B, OR2T1, TNFSF9, TWIST1, PPARD, MED31, CXADR, PTX3, SFMBT1, RAB7A, PIN4, ETV6, FOLR1, OR1D2, PLAU, GDF15, PLXND1, ARAF, BANF1, BLOC1S5, UGP2, PODNL1, RAN, EXPH5, ENG, SLC7A1, TFRC, SLC12A7, RPL27, KAT5, LRP3, TMEM47, DBNL, FLT3, FZD5, FUNDC1, STUB1, IQCF1, PRKN, LRP4, RAB37, GAS1, SDC4, SLC29A3, KIRREL1, GPRC5A, SPDL1, SLC9D1, SLC26A9, CPQ, FAM20C, LRRK2, YWHAE, CHGA, VTI1A, CPNE9, ATP11B, SH3GL2, DYNC2H1, TM2D1, SLC27A3, FCER2, SLC17A3, EIF3B, RPL9, GLI2, RFX2, EGR1, FIGNL2, CDC25B, OR5M3, IFNA5, AKT2, CCNH, GMEB1, WIPF3, SHOX2, PIP5K1A, LTB, OR2D3, ATP6V0A4, RIF1, ABCG1, CACNB2, PML, CTPS1, DPYSL2, ADAMTS19, COG2, TFIP11, ALCAM, LRRC8A, TFDP2, AVPR1B, PROK1, DHRS1, ATG5, PUM1, HRAS, FAM162A, SLC5A7, DNAH7, CNOT9, JAK2, PDPK1, PKN2, EPB41L4B, TIMP2, ATP8A1, INPP5F, SMAD7, H3C3, PSMA3, CABIN1, EXT1, MCUB, PICK1, CBLN1, TRAPPC10, RPL37, CYLD, KYNU, KCNK6, VPS33B, FZD3, SLC39A5, RHOA, RFX4, CEP164, TYW1B, ACTN2, FOXRED2, COQ2, TP63, PSMD2, GRM2, H2AB2, SIX1, DERL1, WNT1, PIKFYVE, PYCARD, HRG, AHI1, DNM3, TOB1, KDM1A, OR5AU1, MYH3, KCNB1, ANGPT1, TRDN, KCNH1, UBE2U, NLE1, FIG4, SH3D19, EFHD1, CHRNA10, USP9X, CD4, SH3BGRL3, MTR, WNT5A, GABRG1, RHOB, CAMK2G, BMP10, TATDN1, MAPK7, DAND5, ITGA1, LRPPRC, OR4F29, EFR3B, IRAK3, APOA2, JUND, NR2E1, OMA1, NDUFS3, MID1IP1, SOX4, PLCG1, PPARGC1A, ZC3HAV1, DGKE, BCL2L1, LPIN3, SUOX, OR2T5, BIRC6, KAT2A, SLC46A1, CCND1, APOE, CDKN1A, SERPINA1, CARD18, TM9SF2, THOP1, CSF1, GATC, DLGAP5, PTK2B, PSME4, SOCS7, AIMP1, GRHL2, VPS11, PTP4A2, BATF, EIF4G1, LY96, HDAC9, SYK, PPID, UBE2D3, DAXX, SRGAP2, LPAR3, SLC25A34, ATP2B4, AGO2, SPICE1, FMOD, STX17, BIRC2, CNTF, CACNA1A, DCAKD, CMPK2, CPS1, DLST, DOC2B, HNRNPLL, TTF2, RBIS, RGR, CD58, POU4F1, KCNQ4, CLCN3, FLRT3, RPL36A, NSMF, UROS, LRMDA, SPHK1, CXCL9, ANAPC5, ZNF675, WASL, CUL1, SLC5A2, IPO8, DNER, MED1, SLC2A10, SRF, GZMB, ERN2, PSMD8, SUB1, NR0B2, XK, GNAT2, PARK7, GBP1, MYO7A, NLRP3, SGCE
Column: pone.0200003.s006.txt--Unnamed_277

Genes (580): ADAM17, EN1, CAV3, TLR4, PHB1, TFAP4, OFD1, OR1F1, SLC13A3, RAPGEF1, F5, FABP7, SEMA3C, SAA1, DUT, CPLX1, NSDHL, URI1, NELL1, VAMP1, FCER1A, CA9, PTGER4, PIAS1, DCTN2, HMGB1, WNT1, GSS, CDKN1A, MPZL1, SEC14L1, CST11, SEC61G, PPP3CA, OSR1, CYB5R1, SOD1, CXCR3, UBOX5, ALG10, MTREX, GRB7, TAC1, GOLIM4, STC2, ZSWIM4, ERCC1, HTR3B, HOXA7, FRZB, PRAMEF6, OTX1, ACVR1, DEFB113, GSK3B, LEMD3, APOA4, NAXE, DERL1, CLEC3B, NEK3, PTPA, RAB3GAP2, DPY30, VPS28, MACC1, DPF3, SCN1B, LIPC, ME1, MAFK, PSMD11, MRPL44, TPO, AGTRAP, TAC4, MFAP5, CD101, OR8H1, STX8, SLC8A1, SRCIN1, CAMSAP3, ADCY5, NLGN1, BCS1L, KDM4C, GJA5, RNF111, SQSTM1, RXFP1, FBXW7, JAK2, CDC7, DLL1, ATP5PD, ZDHHC9, WNT8B, SLC38A5, CCT8, FOLR2, RAP2A, CDH2, CLCN1, SP3, EXOSC8, ATP11C, IFT81, NCOA1, BCL2L11, ABCA10, DAB2IP, HAGH, GBX1, RANBP2, MAPK13, TFAM, RGS14, UGT1A4, NR1H2, PLEKHO1, LSM6, COPG2, LRP8, CSTB, NODAL, PRAMEF5, EPHA1, RB1CC1, NGF, ARSF, GORASP1, GNAS, MCRS1, RAB23, STAU2, VAPB, POP4, MAPK3, SMURF1, COA8, HLA-DPB1, AQP1, PAK2, EPHB4, IFT88, HSPA1L, OR5B21, EIF2B4, TMEM127, CD38, FZD5, SLC44A3, WASHC5, HNF1B, PAPOLA, TM9SF2, SLC6A8, IFNE, IRF1, E2F8, TLR7, CDKN2A, KCNS3, SPPL3, ITK, CHMP1A, ATP4B, ALDH1A2, CD59, LCE1E, FOXF1, DYNLRB1, SBDS, CD3D, EPC1, ZW10, KCNH1, GAP43, PSMC2, IL2RA, PNLIPRP2, KCND3, NR2F2, NRXN3, ACTA1, SDCBP, ISG15, MAPK15, IFNA13, CAMK4, ATP7A, SLN, ASPN, CBL, USP31, IFNA17, ADORA1, NDN, GATB, IL13, PIM3, RDH12, GP1BA, TAOK2, SPINT1, TCIRG1, HYCC1, CNTNAP2, HMGCL, ATP2B1, H2BW1, ADGRG1, ASPH, ABCB11, GLRA1, PRKAA2, PLA2G10, CELF3, RUVBL1, SMAD3, PLAUR, GATA3, TERF2, ETHE1, DRD2, ATF5, CALR, GLDC, CD200, CARMIL2, GATA6, DBF4B, RXRA, CNGA3, SUPT20H, SLC7A6, TRIP10, CPNE7, TRIM6, ANO2, CEP162, GOT1L1, GRHL2, RHOA, SPACA3, HRAS, SLC5A10, PROK2, CHMP4B, TXNDC15, ID4, ENPEP, DHFR, TRPM2, POLR3G, IL6, UTF1, TMEM67, ROMO1, GPAT2, HNF4A, TBCE, NPTN, UBE2D3, TP73, GAL3ST4, SLC13A1, RANGAP1, FLRT3, AKAP8L, LPIN1, HCCS, NTRK2, ARHGAP1, PRR16, HHEX, MT3, ATP1A2, MEF2C, NABP2, PHLDB1, CCK, CALCA, NGEF, CAMP, AGO3, EFNA5, FABP1, GSK3A, PPP1CC, ADGRB3, ELOVL2, CASP2, ARRB1, ABL1, BYSL, NR1H4, TXNDC8, ACVRL1, RAB1A, PRKACA, SMYD3, PDE3B, OR4C11, NR5A1, TMF1, ZC3H12A, DLL4, FZD7, RPL12, LMAN1, DDIT4, GAS6, WNT10B, RDH13, HSP90B1, DDX5, SRA1, TOPORS, ENAH, PYCR1, TUBD1, TRMT10C, DCAF5, MKS1, SPP2, AZU1, ATP1A3, IL12B, CTNNB1, YWHAZ, ZNF552, SRSF7, RGMA, CST1, MYOM1, NUP98, ADCY1, HM13, ASIP, GJD3, BBS9, MYC, GPBAR1, CASP8, DUSP19, MMP26, SUMO2, PRKCQ, NLRX1, HOXA3, USP19, PRELP, GUCY1A1, RPL38, ALOX12, HES1, OPN1MW2, FHOD3, OR2H1, ABCD2, OR10H1, NCK1, B3GNT6, NPY2R, BPTF, ASIC2, SERPINF1, CRYAB, MAP2K1, TP53, MAP4K3, PARD3B, IGF2R, NRP1, HSP90AA1, PSAPL1, PGRMC2, ANO10, COL18A1, WNK3, ERP29, NPM1, HLA-A, PDPK1, RHOH, STX1B, PROS1, STAT3, MAPKAPK2, ATM, UPK1B, NDRG1, ZGLP1, IL4, SRMS, TNNT2, NVL, ZBTB16, SHTN1, GPSM2, MMD, SNRPN, PKM, DIMT1, NR1I2, CPVL, ZEB1, IRF2BP1, RNASEH2A, RPL34, RILP, OR10A2, PIK3R1, BST2, CUL4B, WNT5A, CLU, MNS1, LPAR1, PXN, SIAH1, RPSA, CTLA4, PCDHGB4, PTK2B, PAM, UBE2E1, GCH1, P2RX7, PPARGC1A, HSD17B2, DGUOK, HOXA1, AFAP1L2, COL1A1, PI4K2B, CAV2, PQBP1, FRAT1, SEMA4B, PZP, RPS27L, DNAJA3, DAG1, ARHGAP8, PPM1D, SHC2, SLC25A10, SGK1, TTPA, COX7B, PSMB5, PDGFRB, KCNC1, PIK3C3, ROR1, ABCB4, SLC9A2, SMARCD3, TMEM70, TEAD1, SP1, ZFYVE1, THRA, ARHGEF2, NDEL1, SPATA9, GRM7, KIF18A, LBP, UHRF1, CDON, CENPF, ADIPOR1, DNAJC3, BTN2A2, EPO, BBS7, PTPRE, ENO1, FRS2, LOXL3, CAV1, ACTG1, NF2, OR14A16, ARFGEF1, OSGEPL1, OR14I1, EGFR, TRIM16, DDX20, ARL2, HPS4, LIN7C, HAVCR2, SLC6A11, APOBEC2, SNX13, BTBD9, SRGAP3, RAB11FIP4, CHRNB2, LEF1, ANXA3, HTR2C, IQUB, GNAT2, RBM15B, MEGF8, KRAS, TAS2R43, SHCBP1L, DDX47, BDKRB1, SLC16A4, IGF2, DDX19A, RPL30, CLASP1, ATP5F1E, CENPH, UBQLN1, ARHGAP32, HDAC7, AGPAT1, WASF2, MTOR, FIZ1, PTEN, OR2I1, ADH4, IRGM, ATP1B1, SOCS7, LEP, MRI1, SIRT2, PALB2, MPIG6B, ISG20, IL12RB2, NOD2, BRD1, PDE2A, PCSK5, POLD2, DAPK2, CASP9, RPS12, VCL, HK3, RELN, NCR3, KLHL20, ITPKA, GRIA3, CROCC, IFNA6, MAP7D3, HTR2B, PUM1, BAP1, BMPR1A, SOX17, CLDN16, IL15, HCLS1, HYAL1, RB1, PTPN1, PXDN, LPAR3, EREG, SH3BGRL3, SFRP2, MRPL2, BLNK
Column: pone.0200003.s006.txt--Unnamed_278

Genes (582): DHRS3, PTPRA, PSMC1, PEX13, CFLAR, NDRG2, CD2, RGS17, TYMS, TCAP, SYTL4, NR2E3, MLKL, SIAH1, C5AR1, RBBP5, INPP5B, PSKH2, NFIL3, OR2A12, CCR9, TBX20, SLC10A1, SNX9, LUC7L2, CHST8, SEC22B, SOX9, SLC30A5, NSD2, VMA21, NUCLEOLIN, MAD1L1, SLC51B, UGT1A8, KCND3, KCNJ2, BCAR1, PPARA, RAC1, ELOVL6, TSSK1B, PTK7, BCL2L2, NPPB, RAPGEF6, GHR, PARP1, ODAM, KRT17, GRB2, HSP90AB1, AP3B2, PEX2, POMGNT1, H2AC15, TCF7, PRKDC, KMO, GABRG2, ZNF268, THRB, SCN5A, ZBED1, ZEB2, PDPK1, PRKCD, S1PR5, EP300, SPOCD1, CRK, IKBKE, CATSPER1, CDC25A, VPS26B, DLX2, HMGA2, ITGA2B, PTGES, NUDT4, HCRT, FDX1, TMEM165, LSM14A, IL4, TCP1, NKRF, FUZ, TTLL11, HFE, FSCN2, HSD17B12, TREH, SRF, MEF2C, ACVR1B, CDX4, TLR5, KRT1, SLC37A4, SIAH2, ZNF365, DYNC1LI1, DLG4, VAMP1, WNT5A, ZMYND8, THBS1, CRHR2, TLE6, ANXA3, ESR1, SLC4A4, MPDU1, WDR46, PPARD, PIEZO2, RBMY1B, ASNSD1, SNRPB, TRIM36, RPLP1, NF2, CITED2, ALDH1B1, FNBP1, NGFR, ECT2, GSS, RAPH1, PDE6D, GPR52, CD36, XRCC6, INSR, CLPB, NCOA1, RAB27A, APLN, ADORA1, RAD51C, DNAH6, CNOT8, METTL3, ORMDL1, CAT, MAST2, MAEA, IBA57, MAP2K5, PEMT, LHX6, HNRNPK, MED17, MGAM, IFNB1, DCLRE1C, CDK1, AUP1, FXYD4, RAB7A, CD3E, DSEL, RASGRP1, NCKIPSD, EIF1B, PXN, TCHP, WDR81, SH3BP1, SHC1, PITX1, MAFG, SPINK13, BCL2, LSM4, UBD, RHCE, PLCG1, TNFRSF6B, SNAPIN, RAN, OVOL1, SEMA3B, FITM1, SP140, C2CD5, STARD10, CEL, MAML2, TFCP2L1, OR2B3, PSME2, RPL27A, PSMD8, ZNF212, F3, ACTR3, KIF16B, CCL25, PTPRK, PRRT2, CHUK, PLSCR1, CKAP5, PISD, RTF1, KIF7, PTPRJ, TULP1, ATP2B3, OR7G2, SLIT2, GEM, PIK3R1, HLA-B, AMOT, SLC29A3, RCC2, JMY, C1QBP, NID2, PLA2G2A, ROCK1, OR2T2, ATP5F1B, PEX3, GATA3, DYNC2H1, ACSL3, CTTN, TGFB1, MAP3K5, AIDA, SORL1, SPO11, KIT, SLAMF6, BOK, LAMTOR1, ILK, S100A9, ADA, CD274, NCF4, SLC18A3, YWHAZ, PIWIL2, PSD4, THOP1, ZC3HAV1, SPTBN5, C3, MAD2L1, PLA2G4B, HCFC1, WWTR1, KCTD13, NOS1, NPVF, ITGA2, AKAP5, SCN2B, EIF4E, CNTN4, HIF1A, PRKACA, CHRNA7, RFC4, NFE2L2, ZNF383, POLDIP3, PSMD9, PITX2, PKN2, SACM1L, TFG, OMG, ITPR1, VTI1B, TNFSF11, LHX1, KMT2A, HIKESHI, PID1, NPFF, NEDD4, TLR2, NCOR1, ODF2, HTR2B, BACE2, WNT7A, SERPINE1, POLR2L, ERCC8, C8B, DAP3, HTRA1, SLC9A6, TBC1D7, RAB17, FBXO3, MYO6, OPRM1, H2AB3, NUMA1, NTF3, JAK2, IFNA21, FKBP1B, SOX10, ARHGAP27, LIMS2, PIAS2, ADGRG1, ISCA1, COBL, PCSK5, CYP1B1, GPD2, BLOC1S6, ARHGAP29, BMP8A, SLC7A3, UBR1, KCNJ10, ERCC4, RAP1A, PDZK1, MIEF1, MRPS28, CTCFL, FBH1, CDH5, PACSIN2, NPPA, NMT1, IP6K2, PYCR3, SOS1, OR52E8, NCALD, OR10G8, PDGFRB, POMC, KDM6B, TDRD3, CACNG7, CC2D2A, SLC5A6, CD248, SLC23A1, IPPK, PRKCI, OR1L3, H4C8, STK3, MAT2B, TMEM175, VAMP2, MED1, FCER1G, CCL19, RHBDD3, KIF13B, CIB1, MARCKS, BID, HHEX, FGR, DDX27, DUSP10, XPO7, IL18, HEXIM2, MXD1, CHRNA6, TWIST1, BABAM2, ENG, GJB3, RMDN3, PDGFA, RNF40, UBAC2, ATP1A2, ARHGEF2, MACROD1, SPI1, CYP1A1, CELA1, CHMP5, PSMA6, LGR4, ZNF257, ABLIM2, ICE1, P2RX1, SLC9A7, TNF, SPTBN4, GFI1, RNASEL, PRAMEF20, ZNF385A, ST6GALNAC5, KAT2B, TGFB3, EFNB3, SAR1B, MRPS35, PTEN, EPHA8, SERPINB12, RPS27, ADD1, NR2F6, PBK, TMBIM4, CAPN2, CXCL11, GTF2H2, BAD, SUGP2, SLC6A11, COX6A2, H2AC6, IFNA13, TACC2, FOS, OR2AK2, RXRB, SFRP2, LCK, SERPINB5, CCN2, APOO, ADRB2, LAMB2, P2RX3, GIPR, HCK, NCK1, FBF1, HGF, ALG11, USH2A, RBPJ, NMB, PHF1, PML, CNTN2, NPHP1, PRKCE, FN1, SOCS1, ALDH1A1, CHPF2, HSD17B11, ZBED3, SEMA3A, SHOX2, LRP6, NTNG1, KCNN4, FABP9, KHDRBS2, JAK1, CLU, COPS3, HSPA1B, ZNF207, PLN, MGST1, ITGB1BP1, SHANK3, DUSP9, NOA1, C1QL2, DLC1, MYOC, CELSR3, ASIC2, FGF22, MMP8, SKP2, AICDA, RET, BPNT2, LMOD2, RPS19, ECE1, ABHD3, PLPP2, MED31, GATA4, HSPBP1, CACNB3, P2RY12, CTSG, ISL2, PSAPL1, SGIP1, KPNA3, MNT, KCND1, TRIM48, SYT4, PSEN1, CD69, ITGB3, DNAH9, FRS2, TGFBI, CYP39A1, KCNJ11, SLA2, HUWE1, RAB14, ATP6V0C, APOBEC1, DISC1, NUB1, NAF1, PDPN, CASC3, IFNL3, ASAP2, ARHGEF7, MASTL, ZBTB16, UCN2, PTH, SLC26A11, NPS, MYH9, DAB2IP, HMGCL, INHBA, SLC41A1, KCNIP2, IRF8, ENDOG, CDC123, EFNA5, EPS8, ADCYAP1, UST, H1-3, ADGRA2, AHCY, SRPK2, SYT10, PPP1CA, BRCA2, NUP50, SMARCB1, VIL1, OAZ1, RBL1, CDC14C, BPNT1, MAPK4, RAB36, DUSP6, GHSR, ADRA1A, ERBB4, RB1CC1, FGF19, CAMK2G, DNAJC15, LRPPRC, OR2C1, PRSS50, RGS13, FCER1A, CDC45, H1-8, ATG5, H4C12
Column: pone.0200003.s006.txt--Unnamed_279

Genes (575): NR1D1, SKIL, CLTCL1, OR1L1, SEMA4F, PEX13, RAB27A, OR1D5, FLRT2, SWAP70, PRKCQ, SLC36A4, ACVRL1, ANO2, MYOC, HLA-C, XK, TAOK3, BMPR2, AP3M2, OR12D3, ZNF613, LRBA, VAPA, NLRP12, AGO1, RAB14, DLX5, ILK, WDR48, KCNK4, SOCS4, NPM1, EPHA4, ZC3H8, SLC7A4, NAIP, FAM89B, IGF1, CTHRC1, CIT, TP53, GABBR2, KCNN4, PRKD1, CTTN, GTF2H1, BCL3, AIF1, RAMP2, PLCG2, SEMA6A, PTPRZ1, CD36, CNIH3, TMEM17, ZBED3, LMAN1, SLC24A5, CDA, ARHGEF7, NOL3, PHB1, UBE3A, RNLS, STAT3, NFATC4, ITPR2, CDK5RAP1, MUC20, SNAPIN, DNAAF2, DNMT1, DACT1, MRPL28, CELA1, DDX52, RSL24D1, HSPD1, NKD1, HSF2, STARD9, ANP32B, BRAF, VDR, PSMB1, OR9G1, NPY2R, CD79A, ZNF354A, NUDT9, PANX3, APLP2, CDK5, PRTFDC1, RAB11B, IFNA2, CPLANE2, HIF1A, COL4A1, COPS3, TFAP2C, GCG, TIPRL, SYNJ1, HIPK2, VIM, CEP41, DRD4, LRRK2, PRKAR1B, MRPS34, HNRNPK, TTN, CACNB3, NAGS, PDCD5, CAND2, SMARCE1, BCL2, ADD3, PEX26, HTRA2, ATP1B3, SLC7A1, POU3F1, RAB11FIP3, TRIB3, IKBKE, RTKN, OR3A1, TLR8, OR2M2, MYG1, STAT1, SLC6A18, DDR2, PDILT, MAPK1, SNTA1, PLCH2, ADD1, NRAS, HSD17B10, IFNA14, EXOSC7, PTGS2, CRNKL1, NSF, KNG1, STOM, PTPN22, PTAFR, SEC23IP, RAN, OTULIN, SIX3, CALM1, NR4A2, PLOD3, PPARG, NLRC4, DDX3X, SBF1, NCF1, NRARP, SOX7, HMG20A, EIF6, AXIN1, NDRG2, RHOU, TNFRSF10B, MAPK15, MCOLN1, SLC5A6, CASP9, SUPT6H, ESR2, MYO15A, MTARC1, ARHGAP15, H4C5, PLAGL2, TRNT1, PDE6C, H3C11, DNAJC16, INTS1, IL4R, TMEM176B, MAP4K3, PCCB, EFR3A, CYP1A1, GATA1, INHA, DRAXIN, PANK2, SRGAP1, DRD5, HERC6, RAPGEF6, ZDHHC23, NFE2L1, GUCA1A, MRPL39, ANAPC2, MGLL, F2RL3, CDCA5, OPN1LW, NEK4, CHUK, IL11, EMILIN3, UBE2Q1, SCN5A, RHBDD3, PROX1, AMPD1, PITX2, SLC6A4, TRPV4, HAND1, B4GALT1, BAK1, COQ3, ORAI3, GNAQ, KAT5, ARAP1, SHH, DGKK, RACK1, IL6ST, TMOD3, RPL28, PCP4, RECK, CSNK1D, BMF, VTN, CYBRD1, SMARCD2, BRCA1, EZR, HSP90AA1, BAX, TGFBR2, MORF4L2, HOXD3, TLR7, OXTR, EVL, DLG1, ZNF703, RAB38, ACVR1, ZBTB14, CD79B, NECTIN1, CCR2, COX8A, DGKI, PTK2, VTCN1, XPC, FZD1, RSAD2, HSD17B6, ARHGDIA, MRPL16, TMEM79, ABCB11, BMP10, RFX2, CPNE1, IKBKB, ACKR3, KDM3A, NRXN1, LY86, NCKAP1L, ADI1, MAP2K2, NEDD9, ABL2, PRDM1, CEP20, METTL25, AKAP5, VILL, CREB3, NOL10, KIF5B, ENTPD8, STT3B, CUL3, PARP16, GUCY2D, TGIF1, TATDN2, TNFSF4, MRC2, PDCD4, DIAPH1, HLA-DRB1, HTRA1, RELA, ATP2B1, DALRD3, NUP107, KLHL17, ADCY6, IFRD1, GOSR2, EFNB3, IFT20, CELA3A, SKP1, BIRC5, RAB6B, SEMA3F, FN1, NRXN3, CCDC126, FUCA2, VPS37D, PLA2G5, CCNY, KRAS, CPEB1, LCT, GUK1, AXIN2, PTK7, APOBEC3F, RAB8A, MOB1B, PLXND1, IGF2, NEIL2, RSKR, PARP1, PATL2, TARS1, SLC9A6, SCARB2, P2RY13, SFI1, P3H1, HLA-DRB4, DLL1, ABL1, CCR5, WNT2B, RCHY1, TIMM21, SEMA3C, B4GALNT3, CD8A, CD58, OR4E2, GRXCR1, AMZ2, DPP4, SMARCAD1, BPY2C, CYP27B1, CDC42EP3, AGAP3, PLXNB2, SLC22A10, CACNA1E, CORO1C, OPN4, JAGN1, MAP4, DNA2, SLC6A12, BLOC1S5, APOBEC1, EHD3, TRAK1, SLC10A6, SLC26A6, DNAAF11, SLC41A1, ARHGEF2, TULP3, SHANK3, APOA1, POLR2E, NTF3, AXL, APOBEC4, MTSS2, CNBP, MAP7D3, SEC22B, LIN7B, CTNNB1, SOX9, FLT3LG, CEP72, TK1, CXCR2, POU4F2, CBFA2T3, PIK3CG, DCN, TSPAN4, IL6, HLA-DOA, ARID5B, SQSTM1, RPL23, SCN2A, OTX2, DYNLT3, MELK, ZGPAT, UTP4, FOXJ1, KIF19, HSD11B2, RPL7L1, UBQLN1, HEMK2, OR10A6, TNFRSF1A, POSTN, BMP4, RALB, FGD1, FLT4, ADCY5, SERINC5, NFE2L3, CDK2AP1, TENM1, ZNF35, CARD9, ZIC3, WDR5, ARHGAP19, ZNF830, HMGB1, ARHGAP8, PLPP3, CD3D, ASIC1, P2RX7, ZMYND8, SRSF4, RFC3, ATRX, DMD, AVP, CAMK2D, CALHM6, SLC11A1, GPC1, FBP1, TMEM39B, BDKRB2, WNT3, TRAPPC8, ANGPTL8, RAC1, LEPR, MTNR1B, PPP1R16B, PSEN1, CRB3, ITPKB, ARF1, SEZ6, TLR4, SLC17A8, PDK4, PPP1R2C, KCNB1, PRMT1, TEK, HDAC4, HTR3C, GCH1, EXOSC3, ADRB2, TP53AIP1, TFRC, FBXO45, SETDB1, CACNG2, ATE1, ZAP70, NR0B1, CAV1, UCK1, TRPM7, PLXDC1, RAB21, CIB2, UGT1A9, KERA, FKBP1A, CD80, NFX1, CDK1, KCNG3, MYO3A, ANPEP, CEP57, SERP1, GLI2, AARS1, RANBP9, CENPB, LZTFL1, YEATS2, IFNG, NSMF, CAPN3, RPS6, COL14A1, RPS29, CYLD, HYAL2, GPI, MAP3K12, EGR2, SIRT4, SMAD3, VAMP8, IRX3, ID1, CHI3L1, NF1, SEC24A, GPHRA, OR7C2, KLF6, TGFB2, RASIP1, ACVR1B, CENPU, UBAC2, GNAT1, CCL4, FCER1A, DKK1, PTPRN2, MED30, BLOC1S2, ADGRB1, TTLL9, HTR3E, GPER1, ID3, NEK3, HRAS, RPS10, HMOX1, NEK2, DCAF6, PAK3, GRB2, TSLIG2, SNUPN, SOX11, CCT2, NUF2, WNT4
Column: pone.0200003.s006.txt--Unnamed_280

Genes (579): OR11H4, MTHFD1, MICA, ZFP2, AKR1B1, PSMD4, RAP1A, NT5C, SPTA1, TRIM5, CAMK2D, PIKFYVE, ZC3HAV1, IARS1, NSUN3, EPHB3, EFNA4, ELMO3, PTK2B, PSMB7, SLC34A1, MPPE1, CCR2, FUT9, CLIP1, CYP3A4, CD59, HAP1, RPS3, F7, LINGO4, LMLN, KIF3A, DGCR8, CDH5, COL9A3, WAPL, DYSF, PLSCR3, BLVRA, DDX3X, ECE2, GSTO1, DTX3L, CD3E, APOA1, PTPRN, NQO1, TOMM34, GPC1, RETN, PSMF1, LIMA1, DAB2IP, VAMP2, RNF103, GLIS2, STAT5B, B4GALT6, CENPV, MIS18A, PARD6A, PLEKHH3, PIK3CB, MED4, PACSIN3, SLC39A1, SULF2, NRAS, ZSCAN20, INCA1, EFNB2, SLC2A2, HADHB, OR1J2, GAS2L1, STAP1, CD44, TG, FUT6, NID1, KDM6B, ANAPC16, OR1L4, HNF1B, LRRK2, AMOTL1, ADA, CLEC4D, ATP8B3, RAB2B, MUC5AC, EIF4E, TRIM33, RAB15, LEP, HTT, XRCC3, ZCCHC18, CD209, GCGR, SMO, MRPS25, MDM2, SCNN1A, FOXJ1, DSCAM, SMPD2, LOXHD1, HCFC1, PLD4, PRIM2, SVIP, CDK2, CALR, GABRB2, EXOC3L2, CD84, BMPER, CENPO, ATP6V0A1, IL38, GJB5, STK32C, UBA5, COX20, RBM11, TTLL8, NR4A1, FBXO5, SLC26A3, HOXC13, LILRB2, PPP1R7, FOXP3, DYNLL1, RDH11, DBNL, IRAK1, MTHFD1L, VPS4B, SH2D5, EIF3B, CDC7, ADCY4, ARF5, ADCY6, MAPK14, FXR2, LCN1, RPS5, DRD2, F5, IFT38, KPNB1, OPRM1, ALDH6A1, YWHAH, C1QTNF3, ATG14, CSRNP2, RPS21, MAPK9, LIPC, RBM7, PLA2G3, RANBP2, BRAF, SERINC5, GSDMD, HGF, NCOR1, ABL2, IPO13, SPAG9, MAGEE1, OR7A5, S100A9, DPP6, PKD1L2, IL31RA, OR52N4, MAP2K2, USP46, HSF1, SEMA6A, JDP2, ALDH1A1, BEST1, EXOSC5, TP53INP2, NLGN1, MAP3K11, NPY, BMPR2, SLC39A5, KCNJ12, IL2, DDN, LPAR1, DNAAF4, CIRSR, TBC1D10C, TFEB, EIF4G1, LAMA2, ENTPD2, GNAI2, PNPT1, KLK2, FABP9, ZFYVE16, SLCO1A2, PRKCB, MIF4GD, C2CD5, NLRP5, PLA2G2A, CPS1, ERCC1, RAI1, H3C2, PLAAT3, PIGC, XRCC1, SKP2, CRBN, SCUBE1, H2BC11, DHX34, TRAPPC6B, SYNE1, PARK7, PSEN2, UNCX, MAPK8IP3, RET, CHRNB1, MYO1F, PROM1, NFATC2, INTS11, HDAC1, OBP2A, EDNRB, SNCA, RBM8A, MAD1L1, RGR, BACE2, HSPA4, DACT1, OTUB1, ANO1, RPL29, MUC2, PYCARD, RFX1, PPAT, TAC1, SLC1A1, CTSA, INPP1, SLC36A2, HDAC9, DNM1, UBN2, PPARD, HLA-DQA2, IL20RB, KAT2B, MYOC, CAMK4, TRIO, ASPG, HOXA7, CERT1, MYOM2, CREG1, SLC44A1, PLXNB3, RIMS4, OR3A2, INTS3, SLC44A3, SPG11, CRIPTO, GFRA3, CDC27, FZD5, CSNK2A1, ADRA2A, AURKA, SOX15, SYT17, PPARA, DHX38, ADAM33, RASA4, CTSH, ATP1A4, EIF4E2, DBH, FABP7, CTDSPL2, SLC37A4, NPY1R, ALKBH7, CAVIN3, ARHGEF3, HFE, CLCF1, TRIM28, USP17L1, DGKB, OR2K2, ELL3, DGKI, FYN, ZNF189, GNG2, VEGFA, FRAS1, CTCFL, LIPA, PGLYRP3, EPS8, PAFAH1B1, IMPDH1, TNFRSF14, DHRS9, XRN1, HIRA, ATP2C2, RTP1, DHRS1, LRP6, GPR162, OFD1, PDE7B, CREB1, AVPR2, WDR18, GCH1, GPC3, DNMT3A, CRADD, JPH4, L3MBTL1, LGR4, IFNA6, SHANK3, YBX3, TMOD3, TOLLIP, ASPM, DCX, FTCD, RAN, ITPR2, NLGN3, KCNMB2, MPLKIP, ZC3H3, NR1H2, EP300, OGG1, TXN, HSD17B1, HIF1A, GPHN, TIMM10, COL4A1, RRM1, ARID1A, SLN, NIPBL, PSMB5, TSC2, YEATS4, IFT80, SHH, CHFR, TAF5L, OMG, SNX3, NR1I2, USP8, PSMB8, IZUMO1, CYTH4, SOS1, ITGB1, GRIA2, NUBP2, ITGB7, DOC2A, RERE, RBM27, IL6, CUL1, TBCCD1, COG7, ATP9B, RAB1B, PPP2R1A, URAD, JAM3, S100A13, USP17L2, GJB2, SIRT1, SRCIN1, SLC22A1, SYT6, JAK2, CANX, IQGAP1, KCNIP2, SUPT16H, MIEF1, RECQL5, GABRG3, TBR1, ECPAS, PIK3CG, WNT3A, OIT3, CLVS1, FGF8, RALGAPA2, CARD18, CTNNB1, DAO, PYGO1, ZFHX3, CDK12, TP63, KCND3, UBE3A, CLCN3, ELP4, PRTN3, SQOR, MPDZ, SETDB1, GHSR, FZD1, RIMS3, NDFIP1, BBS2, RACK1, BAIAP2, DUSP2, SLC5A4, CGAS, SNAI2, SGPL1, TPT1, NPHP4, MAPK7, PLG, VDAC3, TRIP10, PHLDA3, RPS16, WNT11, PRKACA, ELP3, COX11, P2RY6, GLRA1, RPL30, RALBP1, SLC11A1, NUP133, CHEK1, SYTL5, GPC2, MAGED1, HLA-DMA, CCDC85B, XYLT1, BMX, FOXO4, ALX1, SCYL1, PATL2, SSBP1, KCNMB1, DIO3, CBX3, PIK3R6, ELOVL1, H1-4, NCK1, GPRC5B, SPG21, CACNA2D2, CDK7, ABI1, NRL, CAV1, ENPP2, WLS, P4HB, SYNDIG1, GPRASP3, USP4, FZD6, FABP1, CDX2, MAPK8IP2, MKKS, CKB, INSR, EPHB4, GOLGA2, PSMA7, FLCN, MCM2, S1PR1, MYBPC1, HDAC7, KPNA3, DCN, SKAP1, MEX3C, SLC30A1, VAMP7, PLCG1, SPACA7, IL1A, PTPN23, SLC25A13, APEX1, RYK, HNF4A, LPCAT1, RNF2, GPX8, TRIM27, CSF1R, INPP5E, NFKBIA, PRMT6, ARHGEF1, ARHGEF7, PSMD9, DNM3, MED1, GSK3B, NPTN, APOBEC3H, SMAD3, ATP10D, GPR87, LMNA, CLOCK, PAQR3, ZNF442, RENBP, RUVBL2, ZNF268, GLI3, IFNL3, TNFAIP3, CTSK, CACNA1E, KCNQ3, SPTBN1, TMED3, UST, GDF2, GPX1, SYTL4, HEY1, FGF9, UTP4
Column: pone.0200003.s006.txt--Unnamed_281

Genes (577): PFDN5, GPER1, TNFAIP1, SGSM1, ATP5MGL, GHR, GIP, ETV4, OR4A47, RAPGEF3, LZTS1, IMPA2, WNT8A, CCL2, LAMB2, GINS4, EGFR, BIRC7, ZNF556, PRKAG1, ATM, POU4F1, MAFG, BMP2, CBX4, TMEM8B, PIK3CD, RNF7, ATP2B1, PDPK1, SMO, PDK2, UBE2W, SNF8, XXYLT1, KLRK1, LGALS9, CARMIL2, DUSP18, SYNJ1, KCTD13, ERI1, PPP1R9A, SPRY2, BAX, SFMBT1, TBC1D10B, FGF19, NSMF, ZBTB18, ATP6V1A, RPS6KA2, ADCK2, LOXHD1, VWC2L, CD63, CASP4, CXCR1, ERBIN, XCL1, CCR6, CDC23, F2RL1, GREM1, SMAD7, MFN1, NBN, LCP1, SPC24, GTF2H3, MACROH2A1, CEP250, WHAMM, CNR1, PRIMA1, TUBB4B, BLOC1S3, OR8U8, CASK, INPP5B, NF2, PAWR, PGC, OR7C1, TARBP2, NRK, ALPI, PANX3, HNMT, GAL3ST3, FOXN3, ABI1, PLA2G4A, SGMS1, ANO6, PHACTR2, PKP4, VAV2, UBR5, MMD2, VAV1, ATP6V0E2, CYLC1, CTCFL, EIF4A3, PITX2, BBS5, HYAL3, NCOR2, STC1, SLC35B3, RPLP1, PRKAA1, TERT, TTYH1, MECP2, RORA, TNFAIP3, KATNB1, SUMO1, HEY1, PRKN, RRS1, CTU1, ATP6V0B, GUF1, DCUN1D3, HINFP, NDRG1, IL1B, GJB6, TCF7L2, ESR2, MBD1, PSMC3, SPINK1, ANG, UXT, CLASP1, ADIPOQ, PPARD, MAPK12, HDAC4, PHC2, CDY2A, INPP5K, SEMA5B, AIF1L, MTCL1, HMGB2, UQCC1, GDF15, NR4A3, PPP4C, UBL5, TMOD2, GUCY1A1, SYVN1, BACE2, PLEKHA8, IRF4, AGTRAP, TRAM2, CACNA1A, GAL3ST1, OTUD5, IGF1, DDIT4, MYCBPAP, ACD, CYP4F2, PEX1, H2AB1, SMARCB1, RAB1B, POLR2I, RHO, SPCS1, CFLAR, GSK3B, OR56A4, ZNF496, ADAM15, H2AC1, SNX10, IL20RA, TP63, TMOD1, BCL2A1, ZFAND5, ROCK2, MAP6, KISS1, FGF12, ITGB5, DLG1, GNA14, FSTL3, HDAC1, NRP2, KDM3A, SMAD2, LPP, MAP4K5, IRAK1, ASH1L, TAS2R13, RPL31, CD34, VAMP2, TNFRSF10B, ARSD, APOA4, RPS27L, BOP1, RBM22, MBP, SH2D1A, BMP5, RPS9, BRAF, KCNB2, NCKAP1, KDM2A, MYO1E, FDPS, PACSIN1, KIF4A, SLC2A4, TYMP, PLEKHB2, CYSLTR2, ATP6V1C1, DLD, DNAJA3, SLC4A2, PADI2, OR8D2, SCARA3, HLA-DMB, CHMP5, EFNA1, OR13F1, GGA2, CRHR1, TNNT3, HTR3B, STOML2, ATP13A5, MCM6, SYT1, SYMPK, INTS6, ZC3H14, MAP3K6, KCNK1, DUOXA1, SDK1, FKBP8, EXOC3L1, DAB1, CDO1, RPS28, PSPH, RAB3D, CLU, UQCR10, SNX2, PDE3A, DPYSL4, ICAM1, GDPD1, SLC8A2, CYBA, SGK1, DEFB103A, PSMD11, TNFSF14, CSNK1A1, RPTOR, IKBKB, UBQLN2, SEMA5A, PTEN, E2F8, KCNG2, S1PR2, MOV10L1, ADD3, TUT1, NOM1, AACS, MYH10, FEM1B, MRPL51, SLC25A38, DEFB118, PRKACB, FZD8, CALM3, GTF2I, SYNJ2BP, ABCC8, DSTN, DNAAF6, SIRT1, CAPG, SHC3, TMEM11, SPTBN1, SRI, PIK3C2A, CEP57, SMAD3, CYP2R1, TG, BCL2L2, KDM2B, PARP2, MYH7, EIF3F, KCNS1, NUBP1, FNIP2, SLC6A16, FADD, EPHA4, FOXO1, RARG, PF4V1, NBAS, PAX5, GCM1, TOLLIP, DPPA2, ARL6IP1, CHCHD4, SLC9A7, SOX17, CBR4, CYLD, ATG5, RIPK3, STIMATE, PPP1R15A, CYP1B1, ZMYND8, HRH3, CSNK1D, XRCC5, LCP2, AGT, PTPRK, TK2, VAV3, CLN5, CARNS1, KDM1A, HBG1, SHTN1, ADAMTS9, SFRP1, AQP11, CRLS1, ARHGDIG, FOXL2, FGF2, HAUS1, MUL1, SYT12, LMF1, CUX1, IGF2BP1, TTBK2, FOXJ1, SLC25A4, SQOR, ISL1, KCNA1, F3, TECR, ANO10, ATF4, RAB29, CACNB2, ATRX, IL23R, CYP2E1, CARMIL1, ATP1A3, NTN1, CSGALNACT1, KLHL22, BBC3, DYNLL1, MAP1B, DSCC1, NSUN6, UGT2B17, LAMA4, PTBP1, SPTBN5, SDS, ADGRV1, PLEKHO1, SNX16, SKAP1, PEX19, ESR1, IL12B, TNF, CREB3L2, FGFR3, AKAP1, SOS1, CNOT3, SORD, COX15, CALHM1, PTN, SAMM50, VTI1A, RAB31, HIF1A, ANKS1B, PGLYRP1, FAP, GABARAPL1, LAT, AAR2, GLRA2, CALCA, PAK5, TGFBR2, AP3D1, RBPJ, MYBPC3, WRN, BCL3, RPL18, TAS2R5, DSTYK, UTP20, TYRO3, OR10A5, PLA2G10, AGRP, PEX16, RPS16, NUP54, CLCNKB, HNF1B, TRIM9, WNT7A, RPS5, GPD2, PSMA1, WWC1, NOS3, GUCA1A, CANX, RIMS4, TBX21, TCHP, MAGEA2, TUBGCP5, GPR137B, EFNB2, RARRES2, NIPBL, SLC1A2, PSMA3, GHRH, REM1, ABHD3, FLNA, CACTIN, BDKRB1, UAP1, FAS, PLEK, CDY1B, ATP1A4, TIPARP, AURKAIP1, PSMC4, APBB1, AURKC, STON2, PTPRN, CDKL5, VAMP3, CEBPB, GRK2, HORMAD2, FEZ2, ADGRF5, CDC42EP4, NCK1, FASTKD4, P2RX2, PTGS2, DGAT1, NTF4, CUEDC2, TFRC, PHACTR1, ARL6, B2M, NPHP1, OSBPL9, FBXO7, TIMP1, MAP3K8, DNMT1, TAF5, TSPO, HMOX1, COX4I2, CCR4, RGCC, THAP5, GUCA1C, LIAS, ARHGAP28, PKNOX1, VPS4B, ARF1, B3GALT1, BUB3, FER, STIM2, CASP8, P2RX1, DGKA, NKX2-1, KCNQ4, TRIM32, TUBA4B, UGT1A7, CARD8, TRIM56, TIPRL, TRIP6, TRIP13, RAF1, PPP1R13B, MAF1, STARD7, SLC12A7, HSPA8, GCLC, KLK11, SLCO5A1, MKKS, BCAN, DHCR24, NEIL2, MEF2C, DDOST, LAX1, EIF2AK3, TOP2A, CCNA2, NDUFA3, UIMC1, GBX1, MLXIPL, ABCB11, ANKH, CHMP7, WNT3A, ITPR3, GBA1, UPK1B, GLRX3, FZD7
Column: pone.0200003.s006.txt--Unnamed_282

Paper: PMC6049916 (part 80 of 145)
